Paper: PMC8844036
Gene lists read by software from the paper's tables and supplementary files (Rummagene). Names were converted to human gene symbols, whatever the organism studied; row order is not kept.

Column: 41419_2022_4599_MOESM2_ESM.docx-0-Gene
Caption: the more commonly used convergent primers, were designed to broadly target the mRNAs (Table **S1**)  supplementary files
Genes (14): DNAJB1, DNAJB11, DNAJB12, DNAJB13, DNAJB14, DNAJB2, DNAJB4, DNAJB5, DNAJB6, DNAJB7, DNAJB8, DNAJB9, GAPDH, TP53
